Paper: PMC12425763
Gene lists read by software from the paper's tables and supplementary files (Rummagene). Names were converted to human gene symbols, whatever the organism studied; row order is not kept.

Column: fendo-16-1541261.nxml-Table_2-Up-regulated_mRNAs
Genes (6): PLEKHG4B, FBXO40, GALNT9, ANKRD18B, CCDC200, CHST6

Column: Table2.xlsx-Sheet1-id
Genes (270): MCOLN3, MYOM2, TCN1, GSDMC, SYCE3, SLC4A3, FCRL5, AFF2, S100B, RGPD2, CYP2E1, TRPM6, CCDC200, ARHGEF17, IRF7, IRF9, RNASE3, ARHGAP22, FBXO39, ERICH3, COL17A1, EMID1, PRDM5, TAS2R60, CHRNE, CRISP3, ORM1, CLEC4D, GTF2H2, SLC51A, GZMH, TNFRSF21, PRRT4, RASD1, TDRD12, HHIPL1, NTNG2, MCEMP1, CCR8, FBXO40, AKAP12, RNF182, DAAM2, KLLN, PLEKHG4B, KIR2DL3, IL1R2, BCL2A1, KIR2DL1, SPON2, TM4SF19, RNF103-CHMP3, KIF26A, LHFPL6, PTGDS, AQP10, DSP, TBC1D3L, CAMP, KIR3DL1, HMMR, TNR, LTF, HDC, SCO2, IL4, KCNT1, FKBP10, KLHDC7A, GALNT9, CELF3, KCNG1, AREG, EGR1, CALHM6, PDK4, MAOB, IQSEC3, BPI, OR2AE1, FGFBP2, BOK, PLB1, ITGB8, PCDHGA10, DEFA4, PALM2AKAP2, VPREB3, RPS6KA6, MIOX, APOBEC3A, NKX3-1, RPL39L, SIAH3, MYO16, LCN12, EREG, PODN, CCNB3, ABCA13, DUSP1, PNMA6A, AGRN, TARM1, PTGER1, SUSD4, HTR1B, GPR84, M1AP, EBF1, TKTL1, C8G, OTOF, SLC27A2, MGP, PDGFRB, MMP8, KIR2DS4, HYDIN, HECW2, TNFRSF17, NEFL, DUSP2, KIF19, LRRN4CL, AGAP1, ENPP3, HLA-DQB1, KCNH2, CEACAM8, OR5B21, GDF7, DPY19L2, NKAIN2, DRC1, NOTCH4, MAP2, PMEPA1, IL17C, XCR1, CLDND2, RIBC2, SLC30A8, LZTS1, G0S2, FAM178B, EFNA5, STIMATE-MUSTN1, PTGES, OXTR, CA6, PCDHGA11, INHBA, TCEAL9, CEACAM6, RGS1, TPBG, GPR153, PAK6, OLFM4, CMKLR1, PROCR, GZMB, FCRL2, ZNF208, SHISA7, CASKIN2, CPA6, SYNPO, STOX1, PAX5, CSF1, HSD11B1, MS4A3, ZNF462, MACROD2, POMC, OASL, COL4A1, ELOVL4, DEPP1, SPTBN5, SLC44A3, OLR1, MATCAP2, LCNL1, SLC25A27, CHST6, DNAH12, SIGLEC12, SH3RF2, MTCL1, LRRC43, RUMY1, TNFRSF19, SLC25A10, ZMYND10, NBL1, PRF1, FOSB, GOLGA8Q, ANKRD18B, MYRF, FCRL1, ADGRG1, CARMIL3, LCN2, IER3, DBNDD1, COL13A1, CLEC9A, IFIT5, TNFSF13B, ZCWPW2, HP, RFPL4A, EGR3, HBEGF, JCHAIN, SAMD9L, RGPD5, RTN4RL2, NFIB, COL7A1, TACSTD2, FGF22, IL18R1, IL18RAP, DNAH10, FOXO6, CPT1B, CYP2D7, FOXP3, GLDC, COBL, ATP6V1C2, PFKFB2, NR4A1, NMUR1, ENAH, PRSS23, IL4I1, AKR1C3, RAB6B, NTRK1, DRC8, TCL1A, TGFB2, CCDC89, RANBP17, LAIR2, LOX, ELOVL3, KLRC2, CABYR, PALM, GGT5, WNK2, MS4A2, AMZ1, SOAT2, GATA2, HELZ2, IFI35, ZNF683, TMEM158, APOBEC3B, TLCD3A, LRRC75B, RORB
